Paper: PMC11871282 (part 2 of 14)
Source: Rummagene, which extracts columns of genes from supplementary tables. Genes are given as human symbols even where the study used another organism, and not in the table's order.

Column: 12672_2025_1989_MOESM2_ESM.xlsx-Hypomethylated_CpG_sites-GSE33181
Genes (1527): GUCY1A1, UGT2B7, CGB1, OR1E2, MUCL1, PHB2, PRAMEF2, CUZD1, GALNTL5, SERPINF1, APOM, UBQLN3, TM4SF20, MAGEA4, BAGE, PDYN, HTR3C, GRM4, SLC44A4, GYPE, TNFSF8, HNF4A, CARD19, NCKAP1, NRP1, CLDN18, OCIAD2, CYP2S1, PYCR1, CARD6, VXN, SLC7A9, SCGB1D1, ITGB1BP1, AMN, RABGEF1, LILRA5, APOE, HPR, ATP2B2, IL23A, MMP26, DPEP3, TMOD3, LIFR, PIK3R5, RASGRF2, ATP4A, HAT1, TRIM31, MORF4L1, CLEC5A, MLLT11, MNDA, LSP1, PECAM1, GRAP, WFDC11, WHR1, OSTN, AGR2, TCL1B, ANXA9, APOBEC1, APOBEC3A, ASGR1, OR1E1, TNK1, SEMA6B, C11orf52, WBP11, SIRPB2, MARK2, PRSS2, MB, OTOF, ACE2, ADAM2, ADORA3, RASSF6, GH1, FAM181A, MST1, ANKRD1, SIRPB1, SPRR1B, FILIP1, SLC3A1, SERPINB12, SPOCK3, S100A8, SARDH, NKAIN1, FURIN, OBP2A, CHRNA6, POLL, ABO, SLC35G5, RXFP4, ZNF572, LGALS7, DLK1, LIPH, UACA, ZPLD1, PKP3, OLR1, CARD14, MAGEB18, SLC9C2, TMEM129, EMCN, TCP11, TAAR6, NIPSNAP1, OR6A2, NCAN, LIM2, MFAP5, PTH1R, CHRNB3, LRRC46, HCAR1, LCN15, SP3, FFAR2, LENEP, C14orf93, CDC14B, CCL18, NLRP6, LRCH4, CDCA5, GPR152, PI15, KCNMB1, WDFY3, RASGRP3, FCRL5, C1orf116, KCTD1, PDCD1LG2, EPCAM, BPIFB6, MYL1, FGF13, TMPRSS9, GABRA6, HYLS1, TKTL2, MYT1, CES1, SKIC2, NR2F2, CCDC14, CD300E, TAAR1, ACY1, CRHR1, FOXA2, NR2E3, FAM135B, TRAPPC12, ATP1A3, ELOVL3, TAS2R9, SLC8A1, HSFX1, GYS2, BANF1, CD1A, SDC3, MALL, CLEC7A, GSTA3, DEFB132, CLEC10A, MRGPRX2, ARHGDIB, NCAPH, GML, HBQ1, GRM5, SCNN1D, MMP21, ZNF169, CNGB3, DLGAP4, BACE1, TBC1D3, IL2, PHLDB3, PDX1, APOH, TRIM42, HHATL, CYP8B1, SHANK1, TSSK6, FAM107B, AQP9, TMEM116, SMR3B, DEFB123, CLEC4M, EIF3I, GMPR, MID1, SLC24A2, INSL4, HSD3B7, NINJ2, CYP4F2, MAPK4, CPS1, ANKRD7, PTK6, VENTX, GLRX, ATP6V0D2, ARSL, ZFR, CCN1, CFI, FCRL1, PKHD1, DKK4, VN1R2, CES5A, ELSPBP1, TMPRSS11D, GPR37, FOXA1, MAGEC3, NDUFV1, TYRP1, FUT2, THAP10, FAM9B, DOCK1, OR12D2, ALAS2, EFCAB3, VHL, RPRD1B, PCDHB6, ABCC2, KLRD1, PI3, RBM38, NR1I3, TMPRSS2, SLC22A3, WFDC6, IL21, TPSAB1, S100A14, FUT6, GPSM1, MGAM, TGIF2LX, PRSS1, CYP2C18, STBD1, TFDP1, UGT1A10, ARRDC4, LPAR3, CCDC63, TIMM10B, HDAC9, MUCL3, ABCC9, MAGEA12, ITGAD, PIK3R1, GPX1, KRTAP13-4, SLC35D2, TPRG1, PAPPA2, CNGA2, KDELR2, XCR1, HOXD8, HOXA11, KRT76, DLC1, PLEKHG6, LRRN4, NLRP14, MYEOV, MYH4, PGK2, ASIC5, CYLC2, SFTA2, SLC34A1, CNR1, CPB2, MAEL, SPATA16, FSBP, LCE2C, SCO1, LCA5, SAA2, RNF25, HLA-DQA2, DPP6, CYP2E1, ADIG, TRPM6, IL17RE, COL17A1, S1PR4, C1QB, LUZP4, NRXN1, SGCZ, HOXD9, GPR87, PTPRO, ASB17, OR10H3, CLEC4D, SMCP, NPAS2, CNTNAP4, SIGLEC5, MTMR6, WNT16, PATE1, KRT6A, GCNT3, SLC6A12, IL19, HTN3, KCNK16, IRS2, MBL2, APOA2, MAGEA6, ATP6V0A4, SOX9, SLC26A4, FATE1, C5AR1, STAP1, PGR, TMPRSS3, SNAPC4, LCN6, SEMA3C, DGAT2L6, ADIRF, NOS1, CFTR, ELMOD3, SPTA1, FCER1A, GPBP1L1, EBI3, SSUH2, TRHR, ZBTB40, PABPC5, HSDL1, UCN2, CLEC2A, CMA1, ADGRE3, RAB11FIP2, ZNF77, MEFV, TRIM49, LRRC15, FRG1, MAGEA2B, LILRA3, CIDEC, LILRA4, THRSP, GGTLC1, CLEC12A, FCGR3A, F3, CCM2L, MPDZ, ENOSF1, GNRHR, IKBKE, SPRR1A, PANX3, LYPLA1, MC4R, EBPL, CLEC1A, KRTAP9-3, DEFB126, CD80, IL33R, LPO, PTPN14, ARHGEF4, KIR2DL1, ZNF280A, CABP5, CPA1, RWDD2B, POSTN, CEL, FAM20B, ASAH2, LINGO2, F7, C1orf56, BPIFB2, RORC, KRTAP20-1, UNKL, PPP1CC, MSR1, IVL, APOC2, FSD1, SPG7, CPA4, CD1B, DCC, OR1D2, RABGAP1, MMP19, FHL5, CBR3, FSHR, SCN9A, IRAG2, REG3G, EYS, CSF3, ITIH4, FAT2, ITGB1BP2, ZP4, DOP1B, GPX5, SEMG1, CASP4, SULT1C2, MGP, CD1E, SLC12A8, UGT1A6, CGB5, MYH6, CCND1, MYL5, CYTH4, HFM1, LILRB2, SERPINB10, DPPA2, PTPRD, BMP10, SLC11A1, FDCSP, C1QTNF4, LRRC7, C6orf15, KITLG, RNF41, KCNJ1, SNAPC5, GNMT, IPO5, PRAMEF1, GPR42, TENM1, ZPBP, TJP3, CCDC197, BRS3, CASP14, HKDC1, RFPL1, CCKAR, CD209, COPA, TYR, LIF, ACP4, PZP, APOD, ZNF610, H2BC17, GHRH, BPHL, EVPL, SLC52A2, KRT23, IFNA17, TCN1, PNLDC1, CCDC54, CYP11B1, LCE3E, AVPR2, USP6, SBSN, SH3TC2, NRXN3, CNTN4, CHRFAM7A, KRT78, CEMIP, SCGB3A2, RNF126, SCGB2A2, ACVR1, SLC30A8, DCHS1, IL21R, SFTPD, NHLH2, CCL15, CAD, TKFC, GATA5, HABP2, OR2B6, OR1A1, GZMA, CFHR5, SLC12A1, GC, KRT28, AMBN, HPS4, TUBGCP2, CBFB, CCDC27, FXYD3, SPRR2D, TOM1L1, KIF5B, PROZ, SGPP2, PNMA5, ARHGAP8, HOXB6, PCMT1, ENSA, HMGA2, HECW1, DMBT1, CDX1, PFKM, MIA2, ATG5, SLC44A5, FRMD1, TGM1, GABRG3, ADGRG2, PTPRH, TDRD5, SYN3, GJC2, HIVEP2, ART1, LMLN, CIMAP1A, SLC6A6, GPALPP1, ZIM2, KRT82, OLAH, PSG1, CD163, NID1, GNPTG, GHDC, TFF2, UBE2V2, MATN3, IL2RA, EPHA2, COX4I2, CD33, ADGRG3, OR5V1, BPIFA3, CYP11A1, MAPK13, KRTAP19-2, SLC4A1, BPIFB4, TRDN, CEBPA, PCYT2, CDA, HIGD1B, PICK1, GTF3C5, SREK1, AMY2A, AUNIP, FCGBP, LCE4A, CCL4L2, SIGLEC11, C8orf34, PTH, ADGRE1, GPLD1, FGF6, NOS2, WNT8A, DDX4, EPS8L3, CEACAM6, ADAM21, DTNBP1, LBR, KERA, CXCL9, FIP1L1, DEFB103A, SEMA5A, ZDHHC19, CCL4, CALHM5, SSX7, ARFRP1, LGI2, ZNF117, FAM3D, ALOX12B, ITK, SIGLEC9, UBD, SRD5A1, USH2A, IFNW1, NR1H4, SPOCK2, TIGIT, TMPRSS11B, SPRR2A, MAPK15, PRRG3, TMEM43, SPRR2E, ADGRG1, HMGCS2, WFDC12, PEG3, CMKLR2, RASIP1, ARPP21, ILDR1, ARHGAP15, COG8, PIP, CSTA, CORO2B, NEBL, DEFB129, ADH6, LY75, LILRB3, C2, ITPR2, TLR7, HAL, ACKR1, CD1C, LBP, DMRTC1, TRMU, FCAR, CYP1A2, CDKN1C, MX2, ATM, ANO7, NUP50, CLEC12B, KRTAP1-1, F2, AFP, OR10H1, OLFM1, SERPINB3, TNS4, IGSF11, XDH, CNBD2, JAKMIP3, CDC27, ACTRT1, UGT2B4, IFNA14, CDH13, MEP1A, CLCN7, SPATS1, KLRG1, FTHL17, CAPS2, OPALIN, SCN7A, CYP2F1, RETN, RPS15A, COL9A1, PPM1A, GJD4, PGGT1B, CXCL13, OR1G1, ZBTB46, MT1F, SFN, ELP1, NOX3, SLC36A2, CCL3L3, MRGPRX1, GRB7, CD4, ECM2, IGLL1, RGSL1, PDILT, IMP4, GPNMB, TPSD1, LRFN4, HIPK4, GZMM, LCE2B, CATSPER1, DEFB105A, LUC7L, PSG9, MUC7, VAMP5, IAPP, SULF1, ABCB1, HLA-DQB2, PADI4, ELF4, ALPK2, GTF2H3, FFAR1, HBG1, GTSF1, SELP, HLA-DMA, MEST, DEFA1, LCE1E, CYP4F3, CSAG1, IPCEF1, PSORS1C2, HCRT, NACA2, SIGLEC12, UPK2, CNOT6, HMOX2, IL5RA, ZNF157, FANCG, OR10J1, CCL5, RPS6KA6, ENOX1, MAS1, DCUN1D1, ZNF567, MYL7, MTARC2, SLC6A14, CALB2, CXCR2, IMPACT, CRYGA, NAA16, SURF1, CNN3, CTSG, NOD2, KRTDAP, JAM2, MFAP2, NIBAN1, ABCA9, ADGRG7, SIGLEC7, IL20RA, AQP10, C1QC, ESRRB, S100A12, KLK11, DNASE1L2, MAMLD1, PSG4, CCL1, OBP2B, PITPNA, CD1D, GUCA1C, STAR, SH2D1A, GJB2, SEC14L4, TBC1D3C, PIPOX, EGFR, A1CF, MAS1L, FBXO44, BNC2, CD5L, FAM110B, MAGEA3, TAS2R38, OR10H2, CLTRN, TNFSF11, UBE3B, MOG, GALNT8, CELF5, APOL5, TMED6, DYM, HTR2A, MYL11, PRG3, PLA2G12B, SRC, PGC, CIMIP1, UNC5CL, SLC22A6, SPINK7, CDC45, KLK6, CCL3L1, FCRL4, AMY1A, UNC13D, SH3KBP1, ANKDD1A, RBBP8NL, HBB, NXNL1, RXFP2, MC3R, NAGPA, GARIN6, PAEP, GLYAT, CCR3, MTPAP, SLC16A7, IL2RG, ENTPD1, TFF1, XRCC3, NXF3, CORO1A, PRX, MYBPC2, FCRLB, NOXA1, RIMBP2, GNS, GLI2, BBOX1, CDH12, MAGEC1, TFF3, FCN2, KLHL4, FRK, ATP6V1E2, KRTAP26-1, AKR1D1, KCNK10, CFP, RAD9B, TSPAN8, LYVE1, DUS4L, LILRB5, S100P, DDX49, VAMP8, TREML1, ALOX15B, RNASE3, LPCAT2, DDX52, SEC61A2, MTHFR, MLN, GSDMC, PGLYRP2, DNTT, SLCO1B1, RAD23A, HCAR2, DCAF4L2, P2RY13, KREMEN1, BACH1, SGK2, MRTO4, TERF2IP, MAP1LC3A, PRG2, LGALS2, PER3, PTPN18, GSTP1, ZSCAN31, FFAR3, SLC52A3, FGD4, MIEF2, TM4SF19, GPR85, TREML2, L2HGDH, TYROBP, ENPP6, SPIC, ACR, SCP2D1, SERPINB2, CHST13, CST5, GDPD4, FKBP4, GFRAL, LILRA1, PVALB, PCP4, MAGEA2, LCE1A, ALDOB, CYP21A2, CCIN, TNXB, AKR1C4, UROS, PSTPIP2, TEX13B, PLCL1, ATP6V1G3, GAGE4, OR3A3, IL1R2, MMRN2, MAGEA1, SLC7A11, TGM4, HSD17B2, DEFB106A, KCNK17, GCM1, STAP2, GLRX2, TNP1, PAQR4, CSGALNACT1, DLK2, RDH8, BEND2, EPHX4, CALML4, SSNA1, ZSCAN21, MMP7, KLRC1, CTRB1, RETNLB, LAIR2, CASP8, SYNDIG1, ATP10A, LYSMD4, NAPRT, CDH1, LAMB3, NOSIP, HBG2, ENTPD2, GNGT2, BPIFB1, LAIR1, FCN1, LONRF2, S100A16, MPG, RHOC, MMP13, FBXL5, UMOD, CD40LG, MSLN, BCL9L, ZFHX3, SRP68, NFS1, IBSP, CIMAP1D, CRYAA, CGB8, CLEC2D, EVA1C, CACNG3, TP63, TSC2, EXOG, LCE1B, ZDHHC16, PLP1, SCGB1D2, CYP2D7, HSPA12B, IL25, SYNC, DISP2, OR5I1, H2BC3, MAGEB6, FLG, TPTE2, VIP, TMCO5A, PSMD5, IMPG1, RAET1E, SSTR5, SFRP5, CD86, SYNE3, SIRPD, RNF2, P2RY4, LCE1F, SGCA, OLFML1, SYT2, C5AR2, HOXD11, DNAJB1, SERPINC1, SCGB2A1, FMR1NB, MMP1, IQCH, MARCO, CD53, EAPP, TXNL4A, KCNA10, TRIM51, ALDH3B1, CA5A, C8G, UTS2, OR1N1, ENPP7, PSG6, ZNF532, MST1R, OCM, STARD6, USP26, OTOA, ITIH2, LAD1, SFTPB, PVR, PRTN3, OR10A4, ACER1, PNOC, LAMP3, CASP6, BANF2, DIO2, OTUD6A, OR8B8, IFNG, SLPI, POP1, PDIA2, CFHR4, TMEM268, GPR84, NSMCE1, TIMD4, LRATD1, TMEM44, CYP4F11, YTHDC1, RTCB, CLEC2B, MISP, CBLL2, GPKOW, MKRN3, SGCG, MPP3, SNX4, PUF60, KRTAP21-1, OR12D3, CER1, IYD, SIGLEC6, IL18RAP, OR1F1, TAS1R2, PLCZ1, CD300LB, NR3C1, CCT8L2, IFNA21, KIR3DL1, RNF8, FCRL3, TREM2, LYLDT1, OR2L13, PATE2, SNRPN, ASB5, CCRL2, CYSLTR2, HLA-DPA1, CDCP2, MAGEA8, NEK3, CFHR2, GPR45, MSMB, C19orf33, DPPA3, MTNR1A, HDHD3, STATH, RTP1, KLK1, ZNF80, CHAC1, GRB10, FOXQ1, AMDHD1, IFNA16, MMP14, IL26, SPATA7, CCL8, CDCP1, RIPOR2, LCT, LYZ, SLC16A5, DEFB1, DEFB119, SFT2D3, CEACAM1, GPR39, STK31, CHRNA3, SLC22A12, AZGP1, VPS33A, NLRP8, LOXL1, NUP210, ADAM7, GLP2R, BCL2, DDR1, BCL11B, TEX264, HLA-DPB1, MATK, OPRD1, BBLN, CPO, KRTAP11-1, RAB17, CCL11, THBS2, NSA2, BPIFB3, KCNIP4, KCNK5, HTR3A, IL7R, KLRB1, IFNA8, PSG2, SLC35C1, BPIFA1, SH2D2A, TAS2R16, PAX4, CXCL17, FPR1, TMPRSS11F, PRB2, TSSK1B, NAPSA, CCL7, TPM3, MGMT, SETX, ANKRD36B, GPR132, LACRT, HAO1, PLPP2, CYP3A5, TTLL11, CT55, AHSP, TFR2, LIPC, CFAP46, CSH1, SEMA3B, TMEM45B, CXCL1, RNASE2, FERRY3, COQ4, APOB, SLC39A4, SDCBP2, FPR3, SERPINB4, PSG3, PSG5, VTN, AIM2, RPL31, CST2, GFAP, NFAT5, MPO, PARVA, SIGLEC10, FAN1, TP73, CPXCR1, GIPR, GZMK, SPRTN, RHOBTB1, SLC26A3, IL22RA1, DIRAS3, SSX4, SLC5A7, PRG4, OR5P3, SLC36A3, ARL14, VPS37B, MAGEA11, KLHDC7A, CYP4Z1, SGCE, SPDYE1, PCDHA9, KRTAP15-1, EPN3, TSPAN4, TLR9, LDB2, MS4A7, LRRC37A, PSENEN, A2ML1, KRT20, PAPSS2, INS, OR7A5, RPL23, GPR4, NME8, PCBP3, ARSD, MAGEC2, PARP9, TEX101, NOX1, SLC5A4, RAB32, IL18, SAA1, SCHIP1, MRPL43, GFRA4, UBASH3A, CFAP107, RHO, OR2W1, IL31RA, HTR3D, OR51B4, CBY2, GYPA, LCN1, CHST4, OR1A2, LCE3C, PPP3R2, PRDM15, GPR157, CYRIA, KRTAP22-1, NEUROD6, STARD8, INHBE, CST3, ARHGAP27, ASGR2, TXLNA, ERBB2, THOC6, SLC10A2, SMPD2, FCER2, GDF5, CNST, ABCA8, EDARADD, LCE3A, GPR32, PAQR7, MSH3, PCK1, TNR, SPINT2, LY86, S100A2, CFHR1, TRMT13, APCS, SPRR3, CLEC4F, ABHD11, OR10A5, AGER, LPAR5, HSBP1, CARD10, ESRP1, PRB4, JAML, ANXA13, ZNF185, ELANE, CLCN4, SRARP, TGM6, ZNF75A, KRT6C, IER2, GLIS2, MRGPRX4, PDHA2, FCGR3B, TNFSF15, DCD, PLOD3, GLYCTK, CRP, TMEM52B, CBFA2T3, SLC29A4, RBP4, ZNF19, TPSB2, CSF2, TRIM29, AQP7, KAZALD1, RTL3, FGG, SREBF1, ESYT3, LILRB1, SLAMF7, HRG, DNAJB8, NLRP11, BPI, DEFB125, TNNI2, SORT1, ODF2, LYZL6, CXADR, OSBPL5, KCNH5, NT5DC3, GGTLC2, ABLIM1, NUFIP1, IFNA13, PLEKHS1, MYH1, RTKN, PNPLA2, SCARB1, P2RY10, SRI, ME1, SERPINB5, GPX2, ZNF300, EREG, C4BPB, SIRT6, TSGA13, HS3ST1, KCNK18, FUOM, GMFG, CDH17, KRT77, DGKA, GSDMB, ITGB6, MAGEB3, SPO11, ERG, KRTAP13-1, ANTKMT, SLC14A1, BTC, ROBO1, C3orf22, STON1, TRIP13, MS4A6E, FNDC3B, MYCT1, IL17RC, DHX57, ABCB5, CDH20, CCL20, CBLC, EMP2, FXYD4, CYP4X1, EPB41L2, SPANXD, CNGB1, AADAT, SLC37A4, UHRF1, IFNA1, LCE1D, SLC6A18, DVL3, TRIM14, CREBBP, HPCAL1, CTAG2, HK3, AKT3, LCE3D, CHRM1, FCGR1A, CCT6A, KRTAP8-1, TFEC, MIA, KRT33B, TMEM51, NPBWR2, IQCF2, BFSP2, ERP27, NXF2, TEX15, PRODH2, HAVCR2, LGALS14, CFH, GULP1, CHRM5, DIPK2B, NDUFA13, PRDM11, DEFB118, GCSAML, RTN4IP1, ACMSD, AURKA, TULP2, NLRP10, RBM18, SPRY2, TRPM8, STEAP4, BTBD3

Column: 12672_2025_1989_MOESM2_ESM.xlsx-Hypomethylated_CpG_sites-GSE21181
Genes (342): HDAC8, VWF, RPL38, RFX2, CHAF1A, RPL27, QTGAL, VTA1, SORCS2, CUX2, MVB12B, NOL6, BMPR1A, L3MBTL4, DYRK4, STT3A, IRF2, SAYSD1, TGFBR2, FOCAD, BCAN, PIGS, FBXW11, RPRM, MYO3A, PRDM8, GMNN, CTNNA1, PCDHGA1, PSMB4, LTBP2, RTN4RL2, SUMF1, CCNH, PRKD2, IGDCC4, DHX34, ATOH8, ST3GAL2, PSMA3, COL24A1, AOX1, NOCT, LHFPL3, PRAC1, ZFP36L1, CHODL, RPL17, GDF6, BANP, RBM39, DOK5, BRF1, MYRIP, PTK2B, PTPRN2, SYK, MUC4, LRP1B, RPS14, NHP2, SUPV3L1, ZNF415, MOBP, ATOX1, PSAT1, SRSF1, LAPTM4A, MTMR2, DKK2, PTPRJ, ZCCHC12, RCC2, TK2, NUP133, DHPS, CFAP251, TULP4, PCCB, DDX3Y, SIM1, RAB14, BLNK, DRC10, UBE2S, CNIH3, CAMTA1, ANKRD26, ARPP19, L3MBTL3, RUVBL1, BARD1, NFIL3, WNT10B, HNRNPA1, NEDD1, SDF2, DCTPP1, FXYD2, VSTM2L, TACC3, ADARB2, CBLN1, LMO3, OS9, CAMK4, MSRA, NRG2, ELMO1, ZCCHC9, POLE, BEX5, SCD, F3, EPS15, DNAI7, ARRDC3, IRX6, LRP4, MAEA, NOL4, CEBPG, SP5, DENND2A, NASP, HES2, CREM, KIRREL3, RAG2, RUNX2, GOSR1, CIP2A, ESM1, SIX1, BMP4, COX7A2L, H2AC15, WWC1, TANC1, MBTPS1, ACTR1A, PRPF18, EPHA5, EFNA5, ANKRD13A, CCNB1, ETFDH, SPTBN4, H2AZ1, RBM18, CHMP2B, TRIP4, RNF123, ST3GAL5, TBL1Y, HUNK, SF3A2, GRID1, ZBTB33, MTCL1, ABT1, ZMYM6, MOB3B, GCLM, ZIK1, BCAT1, ZNF530, SAV1, ERLIN2, TBC1D21, DOCK2, ZNF133, MCM7, POLR1E, PFKM, CSF3R, ZIC1, SSH1, ENPP6, GM2A, TSN, MYCBP, SLIT2, SDCCAG8, ENPP4, STARD3, MAML1, KCNQ1, ZRANB2, CNTN4, SHISA2, DEPDC5, POLR2K, DCTN2, ATL1, FAM53B, CNTNAP3, LHX4, RPL37A, EMX2, ANGPT1, ST3GAL3, DEFA1, COL11A1, KCNH4, KBTBD6, UBE2I, SH3BP5, SDC3, LRBA, ZNF395, ATP6V1C1, KCNN2, SOX9, CENPU, XYLT2, AGFG1, MED26, SMG5, DIP2C, CD247, MAP2K4, MAPK14, ZNF221, MTPN, NXF1, GGPS1, NR6A1, CSMD2, UNC79, JARID2, BARHL2, EIF2S1, IGFBP6, CADPS, SMARCAD1, TTF2, LHX9, PTPN21, ABCG1, CYTIP, ARF4, PDE2A, LSM2, FXR1, ATP6V1B2, RANBP3, PGRMC1, PAX7, LACTB, KCNJ10, STAM, PALD1, NET1, CSMD3, JPT1, H3-3A, NOD1, MBD1, TG, ADCY1, SRD5A3, DLC1, MEIS2, CD34, IQCB1, CDCA5, MAPK1, DPP4, BTRC, DNTTIP1, FASTKD4, KCNK2, NEUROD1, MLLT1, UBE2G2, FBXL18, LSM8, ST8SIA4, USP16, PPP6R3, ARL3, VGLL4, RNASE4, ARF3, PPP5C, FKBP7, RPL39, LHX2, AQP10, ALX4, VPS39, ORC1, PES1, CNTN1, TRIM62, PTGR2, CAMK1D, FSIP1, TBC1D1, MRAP2, DCUN1D1, PLEKHA6, DLX5, TBC1D14, TOPORS, BCL6B, ERCC1, STAT3, ATP7B, NSUN6, TPX2, ACTN1, FOXP1, ZNF341, RIC8B, C10orf90, KIAA0319, ZNF224, ARHGAP26, ACTR6, TPCN2, AMD1, TNFSF12-TNFSF13, GAB1, XRCC3, DPM1, ZMYM1, ADHFE1, DDX51, ABLIM1, ABHD16A, COPS5, CDH20, UTP14A, SYN3, ALKBH3, CDC42BPA, TFAP2B, HOXA1, GTPBP2, HDAC4

Column: 12672_2025_1989_MOESM2_ESM.xlsx-Hypomethylated_CpG_sites-GSE98531
Genes (506): NRXN3, SLC24A2, LYLDT1, CCL8, LRRC15, HOMER1, SH2D1B, TMEM129, UNG, TMEM40, LINGO2, EMCN, CD53, KRT38, PDX1, CASQ2, LCN1, DEFB119, KCNJ15, MEFV, SIGLEC7, SERPINB7, AKT3, RPL28, HAS1, TMC7, SLC6A12, SERPINA4, CYP2S1, UQCRC1, GPR87, NOCT, SLAMF7, SEC14L4, IDO2, PRPH, PLA2G2F, ZP4, SYNGR2, GPHA2, CSRP3, RPS11, AQP9, CLEC3B, CIMAP1D, KRT20, CD80, SLC5A7, SNTB1, DCAF4, DEFB125, CMTM5, HLA-DQA2, FTMT, SLC52A3, NLE1, PLEKHA1, RHOBTB3, FCRL3, RPL13, DVL2, PIGU, RNF40, TMBIM1, SLC1A7, DSG1, IL5RA, BDKRB1, KRTAP21-1, CUEDC1, HNRNPH1, ADIPOQ, HRH1, MYCL, GP1BA, GALP, CNGA3, SLC24A5, AGXT2, SLC14A1, CLDN18, APCS, BLK, MYT1, LACRT, EPHB3, MYOT, MSR1, CST11, MUC3B, RGS8, SMCP, PLA2G5, RAD51C, SERPINA12, ATP6V0D2, CYSLTR2, GYS2, CPA4, OTOA, CILK1, F11R, MMP19, USH2A, IL7R, MT1B, KRTAP15-1, KRT2, CPS1, C1QB, RUSC2, FBXO38, ALPK1, DMBT1, SCGB2A2, HSPA12B, TRPM8, KRT36, SGCD, SRP72, PPP2CB, CKAP2, CST2, CTNNA3, PSMA1, PTPRD, WFDC12, KRTAP13-1, TRAPPC12, CYP11A1, RFC5, PPP1R9A, C1S, TRIM25, RBPMS, DMAC2L, SKIC2, HSPH1, UBE2J2, SLC4A5, LYZL4, CDC45, TMEM100, TRA2A, JPH1, GUCY1A1, CDC42EP1, KRTAP13-3, VHL, FGF21, ADAM18, LYZL6, FFAR1, NMT2, PYY, LONRF2, ZBTB21, NMUR2, CLU, EML3, SIGLEC9, TCEANC2, TDRD9, HOXC4, SPACA1, CCR3, CLEC10A, GPR152, ARHGEF18, P2RY13, ABCB5, CD163, DPP6, RFLNA, GC, RLN3, H2BC26, GJA10, SPRR1B, PSG3, SLC12A1, CX3CL1, HSD3B1, MORC1, SNX17, LARGE1, BLOC1S3, PCDH12, GPR45, MAPK4, TAS2R9, PPP1R15A, CER1, RPE, GATA5, CCL11, SIRPD, TEAD4, CD1B, HTR3C, PLEKHB2, ADGRF4, KCTD1, NR1H4, GIMAP7, TMEM51, KRT73, PLEKHA5, REG1B, TAS2R8, MYL1, DES, SFTPB, ENPP6, ZNF80, USP6, OR12D3, GSDMB, KLK10, ABCD3, LBP, SLC61A1, SLC22A8, CSDC2, KCNK16, BRPF1, CXADR, DMPK, BPI, TRIM42, UBE3C, HAPLN4, OCLN, OR2A4, PDE6B, HPCAL1, PLCL1, LYPD2, SIM2, FCN2, BPIFB4, G6PC2, LILRA4, SCD, ZIM2, EPHX2, PRDM11, MMP10, SCARB1, PRDX6, PTCRA, SNRPN, NSMF, TIAM2, TMEM98, KRT34, CCL18, GK2, SLC16A7, POGLUT2, LIPH, IFNAR2, MT4, GRM4, PPP2R2B, CABP4, MOCOS, CRP, UBD, C4BPA, TSC22D2, PLCE1, ARHGAP26, ANKRD9, MUCL1, TBC1D16, GJB5, REG3A, MORN2, CSRP2, NR5A1, GABRA6, NLRP10, LTK, SERPINF2, CCND1, DEFB1, SERPINB12, ITIH2, PATJ, NHERF4, PRPF19, CRCT1, ALKBH7, OR1G1, GRB10, CCNY, LRRC74A, LAX1, FGF6, TIGIT, CD58, FMC1, SPRR2D, H4C8, L3HYPDH, FILIP1, BBOX1, BPIFB6, RBM4, BMP7, ACY1, SFT2D3, ACTR1A, MMP26, ZNF214, PCK1, RIPOR2, SPP2, GDF2, TMEM43, MAGI3, MUC17, CTRB1, ARL4A, TRIM31, LALBA, PTP4A3, KRTAP19-5, RECQL5, MED22, FLG, KCNK18, RBM18, CKAP4, SFTPD, CCR10, RNASEH1, HBB, DNAJB8, LPO, POSTN, FGG, KRT33B, DNTT, CLCN1, PCMT1, ANKRD7, TPM2, NRTN, TNPO1, TSSK1B, PATE1, CYFIP1, NHLH2, ABCG5, KRTAP11-1, EDDM3B, TMPRSS3, MYNN, CSNK2B, C9orf85, NUFIP1, HSPA1B, LIPG, RPL10A, WFDC6, DDX1, CYP27B1, GAD1, LY6E, CDH13, CNR1, RHO, PLEK2, RIT2, HBE1, AHSP, IL25, EHF, KRTAP5-9, P2RY1, CD5L, KATNBL1, ADIRF, CD83, OR2S2, CASP14, NUDT21, SNX2, PPOX, MPDZ, LMO4, SLC25A47, LAD1, PAX1, PTK2, MRPL53, KCNH5, G0S2, CYB5A, CTSG, HPS5, GIPC2, PVALB, HPR, HEMGN, SAA1, SPATA22, UROC1, CYP1A2, PLCZ1, PPM1B, SCN7A, TCL1B, INSL6, ATP6V1G3, PARL, EPPIN, PON3, IVL, HOXC5, DLST, TMC2, OR1A2, TGFBI, PAFAH1B3, PSTPIP1, GNGT2, CDX2, KRTAP13-4, NME8, DEFB118, DDX4, SLC16A9, ACRBP, PLAAT3, FCRLB, SPRR1A, GAS2L3, AGXT, CYP24A1, ZNF689, MYH6, COX4I2, CCL27, GET4, EVA1C, ATP1A3, TNIP3, ALDH7A1, GTF3C1, GPR157, FOXD1, SPMIP6, GPR156, SLC49A4, SPATA21, PSKH1, OXR1, PNOC, SLC11A1, SNIP1, UTP23, OR2F1, MRGPRX1, CCT8L2, GUCA1A, GINS4, RABL3, SDHD, HIGD2A, RTEL1, TMEM52B, TRIM29, GNLY, C3, SYN3, BPIFB3, TSHZ3, CCL25, SLC7A11, PDYN, PGK2, SPRR3, ARHGAP9, NR4A1, GZMB, FCGR3B, STMN4, CD1E, FBXL6, AUNIP, CDH3, PDE7B, NOS3, TERB2, LRIT1, ABHD2, SCN4A, RTKN, CHRNA1, OPALIN, ATP10A, PROX1, KRT32

Column: 12672_2025_1989_MOESM2_ESM.xlsx-Hypomethylated_CpG_sites-GSE39446
Genes (419): FLT3, NEO1, EPHB2, MMP14, SNCG, PPARD, TFRC, PROK2, CCNC, KDR, CD9, ASCL1, CTSH, ASCL2, NRG1, ABO, BIRC5, FLI1, IRF5, MCC, FGF2, PRKAR1A, CCND2, FLT1, IRF7, BMP2, FGFR2, PHLDA2, HFE, SHH, AGTR1, GSTP1, RAB32, TFPI2, FZD7, MCAM, CDK6, MCM6, HIC1, PPP2R1B, WNT1, GPX1, FASTK, HIC2, TK1, GLI3, FYN, SEMA3F, IGFBP6, CDH11, CCNA1, EPO, TESK2, IGFBP7, MBD2, CCN2, BSG, PLAT, KLK11, RRAS, NOTCH3, MAF, GJB2, PTPRG, TGFB2, PKD2, PLS3, CAV1, HOXA9, SPARC, INHA, L1CAM, COL4A3, PLAU, CHFR, LAMC1, SKI, TGFBR3, RET, HGF, COL6A1, FHIT, SERPINE1, STK11, DIO3, THY1, TUBB3, PALM2AKAP2, HTR2A, CDH13, AXL, MME, ETS1, ZMYND10, ERBB3, XPC, RARRES1, FMR1, CDH3, FN1, ROR2, EPS8, WT1, LRP2, HSD17B12, IL17RB, SOX17, TGFB3, FGF12, PTPRF, HCK, ZIM2, PAX6, SLC5A8, KRAS, MT1A, COL18A1, FLT4, FES, NOTCH2, MMP2, NTSR1, SEZ6L, TIMP2, TNFRSF10D, EPHA3, TIAM1, KDSR, PYCARD, ABL2, IFNGR1, EPHA7, SMAD2, TMEFF1, WNT5A, ROR1, TCF7L2, JAG2, CREB1, ABCG2, COPG2, PIK3R1, SEMA3B, GPX3, MYB, ACVR1C, CD44, DSP, TGFA, EDN1, FGFR1, RBL2, TIMP3, CCKAR, PDX1, TNFRSF1B, TYRO3, IL11, MLLT3, DDR2, NTRK3, ERBB4, ADCYAP1, MLH3, VEGFB, CRIP1, EFNA1, HLTF, CADM4, IGFBP1, TERT, DDR1, FER, CDC25B, DAB2IP, PTEN, CASP6, MECOM, BCAM, JAK2, ITGB4, LAMB1, PDE1B, PEG10, HBEGF, AREG, MAP3K9, EPHA8, CSTB, JAG1, TNFRSF10B, TES, HS3ST2, NGFR, MLH1, ETV1, RASSF1, MLF1, ITPR2, SYK, TEK, TBX1, CDK10, HTR1B, MOS, THBS2, GALR1, MAPK12, RARA, PPAT, SOX2, NEFL, TNFRSF10A, CCND1, EGFR, COL1A1, FGF3, BMP3, DAB2, RAF1, KCNK4, DUSP4, PLAAT1, RAP1A, LYN, HLF, ADAMTS12, EPHB6, NAT2, SGCE, APBA1, MTA1, EFNB3, FABP3, EYA4, CADM1, PTGS1, POMC, TNC, LRRC32, MYLK, PDGFRA, HPSE, MATK, FGF8, IRAK3, ELK3, MYOD1, KIT, IGF2, UBA52, PTK2, CYP1B1, CTNNA1, VIM, PGF, CDH1, TFAP2C, HHIP, BCL3, PRSS50, SIRPA, GSTM2, CALCA, FGFR3, ALOX12, ABCB1, TCF4, PPARG, TNK1, HDAC5, CTTN, EPHB3, ITGB1, PLA2G2A, MGMT, MYH11, DAPK1, SOX1, ICAM1, AHR, LIG4, GDF10, PLXDC1, LOX, CCKBR, EIF2AK2, TRIP6, LIF, PITX2, PODXL, MAPK10, ALK, DES, CSK, PDGFA, CDKN1C, GUCY2D, NPR2, ENC1, TNFRSF10C, WNT10B, ALPL, FANCE, RBP1, PARM1, MAP3K1, APC, DLK1, EPHA5, EXT1, FGF5, TP73, CHGA, DDIT3, NTRK2, TMEFF2, AFDN, HPN, COMT, LMO1, EPHB1, IGFBP3, PLAUR, ABL1, NRAS, PTCH2, GRB10, TSG101, WNT2B, FZD9, MXI1, RUNX1T1, TAL1, EPHB4, RASGRF1, SFRP1, PTPRO, HOXA5, STAT5A, NPY, IFNGR2, TJP1, CDKN2B, TWIST1, IGF1R, CFTR, TGFBI, LRRK1, RASA1, NFKB2, BDNF, ABCA1, LEFTY2, VCAN, PTGS2, NUCLEOLIN, BCR, EPHX1, YES1, NGF, OPCML, CSF1, GABRB3, COL1A2, JUNB, ZNF264, GAS1, MALT1, EPHA1, IL12A, CTSL, EGR4, CLK1, IGFBP2, PCDH1, CD34, OAT, TRAF4, DNMT3B, CAVIN3, IGFBP5, CASP3, SMO, CDKN2A, THBS1, FRZB, JAK3, SLIT2, GAS7, PLXDC2, GFI1, TYK2, SH3BP2, TUSC3, KLF5, CD40, IMPACT, FGF9, NOTCH1, WNT2, BMP6, CASP2, PENK, SEMA3C, ESR1, MCM2, DCC, HOXB13, ERCC6, SCGB3A1, SEMA3A, IHH, ST6GAL1, PDGFB, MYCL, SHB, INSR, ISL1

Column: 12672_2025_1989_MOESM2_ESM.xlsx-Hypomethylated_CpG_sites-GSE64112
Genes (210): HLA-DOB, MAPK10, TCF4, PALM2AKAP2, TFDP1, CSF1R, VCAN, NTRK3, ABCA1, ITGB4, AIM2, BCR, UBA52, CD82, RYK, MXI1, MAGEA1, CHD2, MGMT, WNT2, WNT5A, MAGEL2, SOX17, CDKN1B, TNFRSF10C, ABCB4, PLAGL1, RARRES1, CDH11, COL18A1, IGF2, RASGRF1, SFRP1, SLIT2, VIM, SERPINE1, CASP10, INHA, HLA-DPB1, EPHX1, CCNA1, RUNX1T1, FGF5, FGFR1, TDG, PTPRO, GSTP1, ZIM2, GSTM2, SLC5A5, PSCA, SNCG, NDN, NTRK2, FGF3, HPN, ALK, EPHB6, DAB2IP, MATK, WRN, ASCL2, EPHA7, SNRPN, IGFBP3, COL1A2, NFKB1, EFNB3, VAV2, LMTK1, PLXDC1, ERCC3, LCN2, HDAC7, NPY, ETS2, FES, PENK, CAV2, TSG101, CDKN2A, CDH13, BMP3, JUNB, CYP1B1, USP29, GUCY2D, DSP, NID1, CDH17, EGR4, ETV1, NTSR1, PDGFB, TUSC3, HOXA5, TGFA, FGF8, INSR, SCGB3A1, GAS7, GABRB3, PIK3R1, ZNF264, DIO3, AGTR1, HLTF, ISL1, GABRA5, CASP6, KDR, MAD2L1, MYH11, DIRAS3, MALT1, MMP7, PDGFRA, GLI2, HS3ST2, TFF2, PLG, BGN, EIF2AK2, MMP2, IGFBP1, PRSS50, BMP6, WT1, TIAM1, GDF10, PTPRG, IGFBP6, HIC1, FGF2, ICAM1, AXL, UGT1A1, THY1, DES, TBX1, TAL1, MYOD1, PLA2G2A, RIPK2, NQO1, NPR2, VAV1, PDE1B, TWIST1, ESR1, HOXA9, SPI1, IRAK3, DDR1, E2F3, CHI3L2, PROK2, RBP1, NEFL, CYP2E1, APBA1, FLI1, TMEFF2, KLK10, SOX1, HCK, SMO, PGF, GALR1, VAMP7, ASCL1, HTR1B, TFPI2, POMC, FGF12, ALPL, S100A12, PLAAT1, BDNF, EFNA1, ALOX12, HHIP, CSF2, ADAMTS12, MLLT3, NGF, MPO, MCF2, ERCC1, TMEFF1, TCF7L2, SRC, RUNX3, MMP19, DLK1, EYA4, IAPP, S100A4, ETS1, EPHA5, DHCR24, CD40, ADCYAP1, FLT4, CTNNA1, DCC, EPO, KCNK4, SFTPA1, RARA
